Source: Rummagene, which extracts columns of genes from supplementary tables. Genes are given as human symbols even where the study used another organism, and not in the table's order.

Genes (7): ARK2N, SMAD4, RASA1, NIPBL, UBAP2, SMAD2, KCMF1
Column: 13059_2014_Article_578.nxml--Unnamed_1
Caption: We also assigned several smaller scaffolds to the W chromosome (Table **2**)  The genes of the W chromosomeNIPBLF1P4V8_CHICK-SMAD2RASA1C18orf25UBAP2KCMF1SPINZ_CHICKF1NGA2_CHICKTMED7 CGI-109SMAD4D7F039_TAEGU

Genes (1665): DERL1, TERT, SPINK5, GNAZ, CAPN10, ZFYVE28, BRD3, KHDRBS3, WDR90, RAD1, CAND2, ZC3H3, B4GALT5, TBP, BCAS2, GMFB, CDH2, EGLN3, TMEM39A, SART3, EEIG2, CETN1, KCNJ4, TMEM181, WNT2, ANGPTL7, ZNF384, ERGIC1, FOXRED2, JPT1, SRF, VIM, SIN3A, COPG2, TFAP2C, NRXN3, NUP85, SEMA4G, OGFR, ST3GAL4, SMYD3, MED16, KCNK9, BLNK, FNDC5, RAP1GAP, AVL9, ZC3H14, SESTD1, ACAT2, CLCN6, GTPBP2, CD40LG, ZDHHC15, CLSTN1, MPP1, OGFOD1, GNG2, PCDH8, GREB1L, GINS1, SETD6, ZFYVE9, YPEL5, EXOSC10, ECPAS, CLSTN3, BICD1, CIRBP, MTCH2, AMER3, PRICKLE2, SLC5A8, FAM171A1, FAM169A, B4GALT2, GRM2, SNAP25, TAF5L, KRCC1, WDSUB1, CHRM5, CDC5L, TBXT, SLC71A1, EHBP1, FBXL2, CLTB, ATP1B3, TMEM97, DSEL, MAP2K3, QTRT2, ING1, SET, G2E3, ORAI2, SPRED2, POU3F4, SMARCA1, CHST1, CALCR, NSUN5, CAAP1, NAGLU, EIF4E2, SFRP2, ARID1B, NTM, UNC13A, FOSL2, RNF220, CSRNP3, CERS6, CSNK1G1, SLC13A1, UBTF, ADCK1, FOXD1, SPATA18, MNS1, HTR7, TRIM67, RAP2A, SNTG1, ASXL3, TEX10, ACSL1, SLF1, COL6A2, USF3, SSBP3, RHBDL3, TRMT61B, MCM6, CASC3, SCML2, IFT52, TNNT2, RAB11FIP3, DIS3L, CHEK1, RASL12, CNGA3, HARS1, NDST2, FBXO11, RFLNA, DOLPP1, KCNK15, SLC35A5, IGBP1, RUSC2, TRAF7, TSHR, MAPT, MEAF6, PSMD11, LURAP1, MACROH2A2, TAGAP, DRP2, GMDS, ETV7, CDR2, NPNT, UNC119, MKS1, SDE2, ANO5, GALNT9, RIGI, MDK, NKAIN3, NFX1, ZMAT2, SIKE1, SFMBT1, CD164, TOGARAM1, ZDHHC22, PKNOX2, FAM81A, ANKRD10, HOMER2, MAT2B, PTPN21, SLC26A7, WDR33, FOXO3, HECW2, CNKSR3, ASPNAT, FOXK1, CLDN1, KCNS1, CAMK2G, IMPG2, EIF6, FNIP1, TLE1, IFT27, EPHX4, RYBP, TOX2, ENC1, RBL2, PHF2, FRRS1L, GLIS1, RNF2, ATAD2, RAE1, CHST15, GPM6A, FUNDC2, GPHN, LPCAT1, APLP2, KDM2B, ST7, LRRC28, GUCY1A1, PRPSAP2, CHSY1, NCAM2, PRDM8, CAMK2B, CACNG4, ABHD6, TCERG1L, ASPHD2, EHMT1, HSF1, XKR7, SIPA1L2, RBM38, KCNC1, HTR2A, STK25, SHISAL2A, MINDY4, STX16, RUNX1T1, TLK2, SRPK1, TTC7B, IQGAP1, NSG2, CCN2, SF3A1, AGAP1, IGDCC4, BAZ1B, NEURL1, OGFOD3, GHR, COPG1, GRIA1, SIN3B, LSM14B, CASTOR2, RAC1, SYNGR3, ADGRA1, SNRPD1, NDEL1, MATK, G3BP2, NR1H3, YBEY, DNAAF4, ASAP3, SLC66A2, FOXJ2, PCYT1B, CLCN3, CBX3, PCDHAC2, PIK3IP1, PLK3, RBMX, LMAN2L, MORN3, SYT1, TACR3, RNF169, SRSF1, PALM2AKAP2, SH3D19, FZR1, NUP88, GLIS3, SRC, PCDH11X, GRHL1, KMT2E, WDR77, CTDSPL, ESR1, SLC18B1, KCTD8, BSDC1, GABRG1, FSTL5, IFT80, JKAMP, RBM22, BAP1, CDC20, PRPF3, PHF14, SOX11, ZFHX4, CEP170B, TGFB3, RBBP6, CMIP, SLC12A4, NMT1, RAD54L, PTPN5, ZSWIM8, VPS39, SNRNP40, MGAT5B, SEMA4A, CCSAP, METTL24, PHKA2, GCGR, NKAP, OCRL, FBXL3, ABLIM3, SNN, BDNF, ANKFY1, TECPR1, SUSD2, COTL1, VLDLR, PTCHD4, ACSS1, ARL8B, ARL6, NPEPL1, CUEDC2, MARCHF4, YWHAQ, SSBP2, MICALL2, RAB8A, KIRREL3, HEATR6, VANGL1, MCAT, DDR1, ELMO3, GOLM2, ZNF821, STK32B, HPS1, NASP, ZFPM2, MBTPS1, SETDB2, PAM, BRPF3, FAM20A, SMARCB1, LRFN2, RAB11FIP2, ST8SIA2, SLC9A8, EXTL3, ADCY7, BCOR, UPP1, SERINC5, PTPN6, FOXK2, CREB1, UBE2E3, TP53I11, NTS, SAMD11, CHRM3, MTCH1, NLGN4X, SLC35E3, TADA2A, SLITRK5, PLEKHA2, CCDC66, P2RY1, RFTN1, PLEKHA1, NFIA, INPP5D, ZNRF3, GADD45G, SKIDA1, SLC7A2, ATP5MC3, CDKL5, DYNC2I2, ATP8B2, TRMT10A, SRP72, RPL6, TULP3, PPP1R9A, NEXMIF, RBBP8, KNDC1, ALDH3A1, ACTR1A, LRRC47, KCNK5, RSU1, NETO1, BACE1, ZCCHC8, SHC2, KCNG1, CNTNAP4, ST6GAL1, RTKN2, BCL11A, BRINP3, AFAP1, HOOK3, SEPTIN11, EYA2, LNPEP, STK4, CAV2, KIF26B, BCLAF1, PSEN1, PPP3CA, TRAIP, LPIN2, SETD1B, TBX18, IRF4, LZTFL1, CYFIP2, TMEM41A, CCNG1, SUB1, FGF10, CNTN5, SESN2, STN1, NFAT5, EWSR1, IGFBP2, RABGEF1, ARRB1, SRSF10, SLC7A4, OTOA, ERC2, SDC3, DGKG, MYT1L, AQP9, SLC5A3, TEX264, ZNF512B, SIX2, ARHGAP15, DPYSL3, CXADR, PDE7A, SRPX, KCTD16, MXD4, YPEL2, ENTPD3, KATNAL2, PNPLA1, NTAQ1, NEK5, GALNT15, RTN4R, SON, SH3RF1, PSMC6, PRDM14, RAD21, PSMD9, NR4A3, DNAJC10, STT3A, COG4, RPS10, NDST1, HEMK2, FGF1, CHRM2, PTP4A3, SAMD10, TPH1, CHGB, TMEM132B, CCDC134, PROM1, ZNF318, CPEB4, IRAK1BP1, SARM1, CSRP1, EPHA6, SMOC2, GSDME, MLLT6, MAGI2, SLC35A1, PHF21B, DDX5, JDP2, CD99, ADAMTS17, RD3, ABI3BP, ZNF704, PRKAA2, ATOH8, JAG2, SIDT1, CACNG3, MORN5, EDIL3, ASH2L, MBD5, CALM2, BCL11B, NLGN1, CASK, EPHA5, LRRTM4, ZBTB18, DHCR7, P3H4, CA8, POLR3A, SYT7, ELOA, IFT38, GUCY1B1, ATP6V1A, CBLN2, DAGLB, BRD8, E2F4, LRRTM3, ARFGAP2, CLOCK, NTNG2, THYN1, KATNB1, UNK, MMP17, ABRAXAS1, MAOB, HNRNPLL, TDP1, CTDP1, SMARCA2, PANX3, RASSF6, TRAPPC10, SUDS3, SP4, TNFRSF19, FKTN, SHOC2, NEUROD6, C1QL3, AGPAT4, WDR1, KSR2, ARHGAP6, CHRM4, ABI1, WDR5, PUS3, PKD2, DACT2, GAS2L3, SLC8A1, KIF12, MRAS, TXNDC16, DAPL1, NPY5R, CTNND2, HDAC1, CDK9, ENGASE, HPCAL1, GBE1, CNR1, PCNX4, NRG2, CDK15, PCDH20, TUBGCP2, CIDEB, CRTC1, IGF1R, RNF44, ZNF710, DUSP19, MMP28, STARD9, ID2, RALYL, CABP7, PDE4B, DOK6, MPPED1, FMNL2, BPNT1, APCDD1L, RAB36, HDAC2, ASB6, NCOA5, EML4, DCAF1, TPRA1, MPP3, MPL, PITPNM3, JAZF1, BCAS4, FHL2, GDA, SPIN1, SLC6A13, FAM76A, KCTD17, SLC8A3, ASPSCR1, RANGAP1, AIFM1, SEMA3A, SLC71A2, SAP30BP, SST, ERI3, HMGCS1, DLGAP3, SLC6A6, SUPT7L, MEX3A, NGB, QPCT, MAPKBP1, FGF12, NSUN2, ZNF503, RGS22, SLC35F3, SEMA5A, YWHAZ, SLC16A3, CDH10, MTMR7, ST6GAL2, WDR91, TCEA2, SLX9, LRCH2, SNX7, CNGB1, SLC6A15, PRSS12, AIDA, L3MBTL1, BCORL1, NSUN6, SOSTDC1, PRPF39, STAU1, RBM17, COL6A1, UBALD1, CABP2, BARX1, C4A, BMP7, DENND1A, COMMD9, ZEB1, PCYOX1L, PAXIP1, SLC25A38, STXBP5, MAN2A1, ADGRB3, LUC7L3, DOK4, BRS3, ITPKA, USP4, SLC16A14, DCLK2, GPR50, RAB3B, TMEM231, CARF, XRCC6, MAFK, CCNE2, GLRA3, STAG1, SV2C, FHDC1, PRKAR1B, SSH2, FAM193B, PAPOLG, AK7, MYEF2, PLCB2, KCNC2, TRIP13, CDC42SE2, QRFPR, VGLL4, STON1, OSBPL10, CRB2, CHSY3, CD200, PPP4R1, ECE1, CCND1, CCNYL1, PIGQ, EXD2, HOMER1, ENTPD1, STK38, KIAA1549, CTCF, PODXL2, KCNA3, CHRDL1, PAN3, RPS3A, UBQLN4, POLR3E, PPFIA2, GDI2, PGM2L1, ZFHX3, RGS7, TRRAP, GSG1L, LMO4, SAT1, IKZF2, PLXDC2, RFX3, TENT4A, KCNH4, BRPF1, HNRNPR, TRIB1, RARB, KCNS2, RPS6KL1, PTCH1, SLC22A15, CHRNA4, CALD1, EME1, CAMK1G, QSOX2, DNMBP, GXYLT2, VPS26B, GALNTL6, DGAT2, ZER1, LRRC55, SRA1, SEC23A, BACH2, MLLT1, ALKAL2, DRD5, DNASE2B, ARNT2, THBS1, ZNF609, TRIM33, TSC22D3, DROSHA, IPCEF1, GTF2H1, FRMD6, CFAP97, ANXA2, CD44, KIT, HMGN3, DNAJC11, RRAS2, CAMK1D, CCDC13, ARFGEF3, APTX, JUN, CABIN1, ATP8A1, CDCP1, TIPE3, WDR26, MSH2, WIPI2, TMEM74, PLXNC1, TTC7A, RUBCNL, PRR14L, PARG, HNRNPM, GMPPA, MCM8, UPF3B, LRRK2, MMP9, GPSM2, DCPS, DVL3, LANCL1, SMARCD3, GPR21, VCP, ARMC9, GALNT17, GPR162, KCTD12, GPD1, TAT, ASXL1, CELF2, EVX2, TRPC1, GABRE, KAT6B, TNRC6B, VILL, OPRL1, PLIN2, VWA5B2, RBFOX1, AXIN2, RC3H2, SSR1, CNIH1, HEY2, DGKB, SLC29A4, PFKP, LCP1, PHTF2, ADCY2, SLC6A7, FAM234A, MTRR, NUDT7, PCDH9, DDHD1, CYLD, ARPC5, MAL2, RGS7BP, HTR1F, SLC38A7, FAM163B, KLHL2, NECAB3, AKR1A1, PRDM13, ETFBKMT, CFAP36, KIF27, DOK5, KCNAB1, PLOD1, TUBB4B, PAK6, PCSK9, ELMOD1, LYPD1, VAMP2, USP22, DHRS12, DAP, PRPF19, ELFN2, ATP12A, SLC4A9, TWF2, CPLX3, NRIP2, MYCBPAP, RTF1, RAB26, PDK1, EDC4, RAD23B, GABRQ, SHROOM3, AP2M1, SEC14L1, FKBP4, CDK14, SLITRK6, SSRP1, PCDH17, GRK7, DTX2, RNF180, PSD3, GLI2, CNOT6, BRCC3, BRCA1, SRSF2, FDFT1, WSCD2, CELF6, NOL4, SLC4A11, NUAK1, MYBL2, MRPS26, GRK6, LRRC75B, RNF19B, MFSD12, KLHL11, RPS6KC1, ETV1, GZF1, CADPS2, SQSTM1, CASKIN1, PATZ1, NPY2R, NKAIN2, PLPPR4, STT3B, EFTUD2, KCNB1, CABP1, PABPC4, ANKRD44, SAXO6, KCND2, TNRC6C, NONO, SLC37A1, LHX2, AR, AGO4, CCP110, TUBG1, UBE2E1, NIPAL3, ATOSB, SLX4, ARFGAP1, RHOQ, MCTP1, CEMIP, ADCY8, PDCD2, COQ6, HCN4, EIF2B1, MON2, FXN, TOM1, ANKRD66, LCP2, LAMP5, TLL1, NOC4L, TAB3, CAMK2A, BRMS1L, TCOF1, SCIN, DCAF7, ZDHHC16, RUFY1, THRB, RREB1, SORCS3, NT5C2, TGFBR1, DRD1, ATN1, PLCD3, SLC25A28, SLC35F1, RPRML, TBC1D13, MEF2C, ACOT8, XYLT2, MED19, POSTN, CAMK1, HHAT, CACNB2, ADRA2A, LINGO1, GPR146, ALS2CL, CHN1, DPCD, HTR4, LSAMP, SERPINB5, COL19A1, TBC1D24, ARHGAP42, GPR155, SNW1, GSTO1, SIRAL1, NCALD, MPZL1, SYN2, USP6NL, MYT1, DIRAS2, CLXN, IK, CAP1, QTMAN, ZNF804B, CRYZL1, IL1RAPL1, PALS1, GID4, PRICKLE1, NOG, CCDC77, SLC16A2, XPC, ANGEL1, TCF20, RIT2, IFITM10, DRAXIN, TFG, FUBP1, OPRM1, GHSR, CHD9, SERPINI1, GLIPR2, JAK2, ABCF3, CUL4B, NFKBIA, MTMR3, FBXL5, RAP1GDS1, ST6GALNAC6, MAD1L1, SLC4A3, PCNX1, TLE2, LPAR4, EMP1, MAP3K9, MAN2B2, MAPK14, ZDHHC5, SMYD1, ADGRD2, SEMA4B, MAML2, BRD1, BTBD6, SCN3B, LNX2, SLC25A24, TAF1C, MBNL2, HPCAL4, RGS17, DTNBP1, HTRA3, OSBPL3, IL1R1, PALM, SPOPL, MFAP1, RAB35, THBS2, CNMD, CFAP45, COMMD3, KCNJ6, RAPGEF2, CTBP1, CMTR1, P3H3, NUMB, INPP4A, REEP2, FKBP8, ADRA2C, PPP4R3A, ATF7IP, GPR176, NTN4, MBNL1, GABRA3, ACVR2B, ZFAND4, LONRF3, INTS12, REEP1, PYGO1, WDR35, NECAP1, LMO3, EFNB2, ADPRS, THBS4, GPR137B, NDST3, PTPRJ, ITGB3, ATP4A, USP5, ROR1, PBRM1, GDF10, SEC14L5, FNDC1, SUN1, SDAD1, CHD4, SLC30A5, JOSD1, CBX7, WDR37, LRP4, SLC7A14, RASSF5, RASSF7, GATD1, TCF7, DYRK1A, GPM6B, KDM3A, SERINC1, SLC18A2, RSBN1, CC2D1B, ANO4, SLC2A5, PWP2, BBS7, VSTM2L, SCUBE2, UHRF2, KCNA1, KCNV1, PLCB4, NAV1, SNX29, PSEN2, ENKD1, ARHGEF18, SYT14, NUP107, CRHR2, MMP24, CLCN7, NRP1, TGFBI, SSX2IP, BRAF, ARL15, AP5Z1, HEY1, PRKAG2, TAF9B, RPN1, RPL36A, ZBTB44, NCOA3, FBXW7, CNKSR2, ECM2, SLC9A2, MAN1A2, CHKA, BRAP, HMGB3, CELF5, PARVB, RANBP10, CYB561, RAB11FIP4, MITF, YPEL1, CPSF7, EIF3A, KITLG, AMOT, MACROD2, MMP16, RNF126, CEP95, GPI, ADNP, POU2F1, STX1A, FGD3, HMG20A, NFS1, SREBF2, ZCCHC14, TMEM158, KPNA1, TIMMDC1, CAMSAP1, KAT2A, SLC24A3, BBS5, PRLR, ADAMTS6, LANCL2, STRN3, RDX, SERBP1, PDGFD, KCNC4, NALF2, SH3GLB2, ENOX2, SMARCE1, QDPR, NPTN, SFXN1, ADGRG2, TBR1, GABRB3, SLC68A1, ADCY9, MNT, FAM131B, ASB14, PKIA, RIMKLB, MTMR9, NPRL3, STRADA, GMEB1, SETX, ZNF831, NECTIN3, CHRNA3, LPP, CASP2, RASGEF1A, NRP2, GPRC5A, PPIP5K1, ACOT9, MAFB, UTP25, HNRNPU, SAFB, PICK1, SLC2A3, MTMR1, HMGXB4, ELMO2, IWS1, P2RX5, SCAF8, LRATD2, TBL1XR1, RXFP1, ZNF142, PIP4K2B, PRPF40A, RSPH1, MGRN1, MAP2K1, LRATD1, NFATC3, DAW1, B3GAT1, MACROH2A1, ZMYND11, NMD3, KDM5B, NR2C2, PRKCI, LZTR1, SF3B3, PDGFB, FMN2, DCX, IER5L, MAN1B1, PAX2, INSYN2A, ZNF207, CELF1, HMGN2, POM121C, KCNN2, RNPS1, AEBP2, TRPC5, DCP1B, ARPC3, CSNK1E, CHEK2, WASF2, MPRIP, FZD3, TYR, SNX10, B3GNT2, FNIP2, ASIC2, AMBRA1, ONECUT1, DCLK3, ARID4B, SNCA, FGF13, EVC, FGD4, LCORL, EIF2D, DKC1, SERGEF, STIM2, GNPDA1, SGCE, OGA, TOR1B, REV1, ADD2, PURG, WDR17, PRKCE, IL17RA, ZNF592, P4HTM, LRRC73, ZNF608, ACSS2, SCUBE1, GABRD, LRTM2, HES4, SLC4A10, STRAP, MLXIPL, CFTR, NUDC, AACS, SERAC1, PKDCC, CBFA2T3, LRWD1, LSP1, SOX6, CYGB, PDLIM1, MBNL3, ADAMTSL3, ZNF385C, NR2F1, TUBGCP4, DLGAP1, NR2F2, TXLNA, ARHGAP1, PLPP2, ARRDC1, MCM3, SLC39A10, BAIAP2, SYT17, GRIN1, MKRN1, HNF4A, ZC3H7A, SOX1, MGAT4C, HAUS1, KCNQ5, GPR27, NR2E1, TTLL13, EPC2, PCDH19, ACACA, AQP1, VSTM2A, DACH2, HABP4, KDM4A, SVOP, DHRS3, NISCH, PTGFR, MASP1, UBE2Q1, POLD2, STARD13, TET2, NMBR, LPL, TSHZ1, KDM6A, UBP1, SP3, MMD, LARGE1, BBS4, PCIF1, WDR73, HCFC2, SH3BP5, SLC35F2, RTN1, ILDR2, PAX6, WTIP, FLRT2, ZFP91, CAMKV, ARPP21, NME7, DAB2, GABRB1, FAM161B, LDB2, PTPN4, FAM13B, RNF150, NIPSNAP2, CFAP53, NSD3, TMEM209, TOMM34, SORCS1, TACC2, MAPK1IP1L, PMM1, USP19, PDLIM7, LDLRAD2, CRBN, CBFA2T2, AJAP1, RAC3, EFNB1, DYNC2I1, CEP78, PABIR3, ATP2A2, KCNA4, SESN3, MCM4, LMO1, SAAL1, BARX2, ARL4C, NCOA7, ZNF365, NFATC1, KLHDC3, DACT1, KCNA5, INPP5B, SLU7, TSNARE1, VWC2, CDH9, GRIA4, ANAPC2, PTCHD1, HES1, GNG7, GREB1, CDON, IFT46, UNC45A, FAM117B, RPRD2, NFYA, MMD2, PIAS1, TBX6, OLFM1, MGAT5, PABIR2, CPEB1, TRPV1, DMTF1, CREB3L2, GRM3, KCTD20, SGCG, MTF2, ZDHHC1, AP4B1, ZDHHC23, KCNG3, ODAD2, LHX9, SH3BGRL, CAPN2, NPY1R, PDE3A, ERCC4, KIAA1191, KIF3A, CDH11, CNOT2, ARK2C, GLI3, PRPF6, SS18, NR4A2, KLHL12, PPP1R14C, CELF4, KDM2A, ERO1A, WNT11, CELSR1, SCN5A, TTLL4, NFYB, TAF4, GM2A, BASP1, FOXJ1, SLC38A6, LHFPL2, LRRTM1, SEC61A1, SMG5, IGFBP5, PHF20L1, TRAF1, IRF6, LDB1, TMEM38A, TBC1D3F, MATCAP2, FIBCD1, TBC1D22B, PHF21A, KCNQ3, LIMD2, ALDH1A2, NELFA, ARID2, GRAMD4, ANKRD54, AP3M2, MCMBP, ECE2, PIANP, MORF4L1, NGEF, ANKRD6, FCHO2, MED10, NTSR1, FAN1, SERPINE2, MED27, SMOC1, TMEM198, LRRC40, PCDH7, MYH1, WASF1, DHCR24, UIMC1, DUSP12, ID4, ZC3H12B, CSNK2A2, SMCR8, DPYD, ATAD3A, SLC9B2, DAPK3, IL34, GNG12, SMG1, LUC7L, VPS37B, CTBP2, SORBS2, DNAL1, TOX, GRK2, PLPP3, RAF1, FBN1, CNIH3, TRMT2B, OMD, RASD2, YTHDC2, CAMKMT, CYP27A1, EIF4ENIF1, NOVA1, LSM14A, UNC13B, FAM78A, BCL9, ARID5B, NEURL1B, DALRD3, CERKL, CTDSPL2, DTX4, NPBWR2, HLF, DLGAP4, NANS, DUSP7, TRAPPC9, FOXO1, SGIP1, ARHGAP26, SERTAD2, FANCL, ZEB2, ATP6AP1, MAN1A1
Column: 13059_2014_578_MOESM6_ESM.xlsx-1708-Element

Genes (1673): LCT, ILKAP, GLB1L, SYTL4, NPL, DAB1, ANLN, RARS1, UROC1, KPNA7, CFH, ITCH, NID1, PKN3, FCSK, WDR27, MCCC1, HIP1R, A2M, SLC28A3, EIF3D, PAM, ABI3BP, MYBPC1, ARMC9, ERCC8, POLG, CSTF3, FAM161B, HNF4G, IMPG2, ALPK1, PHF2, COL6A3, FANCG, TRPM2, RYR3, RIOK2, PPIP5K2, NBN, MYH7B, VPS36, PRKCD, XIAP, DUS1L, EIF2AK4, STAG1, NUP155, CLK4, DDX21, FERMT1, CEP97, MBTPS2, KIF15, CHD7, TNKS, ADAR, TRIO, NKAP, MX1, DDX55, ATP2C1, OTOGL, KNTC1, TECPR2, SLC6A12, RASA3, RSAD2, COL17A1, SUZ12, MMRN2, PREPL, PAPSS1, ATR, DOCK5, PIK3CB, ITIH3, NEMF, CEP192, BOC, GALNT2, MYO6, DNAH8, GAK, ITGB1BP2, UBXN4, STX7, IL6ST, ABCB1, PTBP2, PLCB4, MTHFD1L, TTC17, GTF2IRD1, MAT1A, PROM2, RB1CC1, RUFY1, PSPH, SPDL1, CDKAL1, GHRHR, ANKFY1, XRN2, ABCD4, STT3B, ME1, DIS3L, DNTT, FHOD1, SEL1L, TMOD3, DARS1, KIF14, IRF1, RFC4, PTPN2, RAD54L, SLC37A3, RHAG, TCEA1, NIN, FADS3, NOX4, ERCC6, ZNF592, CFAP100, PXDNL, ODAD4, DEUP1, VIL1, OGN, PDIA5, GREB1L, GTF2I, SOS2, ADCK2, BRCA2, MAP4K4, TP53BP2, IL18RAP, PCNT, NPHP4, WDR36, CFAP43, LTN1, TENT2, GTPBP8, SCRIB, CAT, MRC2, KAT2B, MYOT, SLC22A2, HEATR5A, PSMD2, USP48, KYAT3, ATP13A4, TOP3A, SLC7A9, PTPRM, CERS3, BRD8, FHOD3, BAZ2B, NUP88, SLC22A7, LMBRD2, KIF4A, GYS2, ECPAS, ADAMTS18, TTC7A, MYLK, CDH2, FANCC, ACP3, CEP112, USP40, HACE1, KDM5B, TGM4, USP37, DST, EPHA1, NCOA7, LDHB, NDUFAF5, ENPP1, DZIP1, SF3B1, DNAJC21, ZRANB3, DECR1, ACSM4, PRMT9, FBLN1, ABCA12, PRELID3B, SMCHD1, GSAP, ABCG2, PLEKHH1, NBR1, UTP15, LMBRD1, SYTL2, TTC13, MINK1, KEL, ADHFE1, FREM2, DIAPH3, CFLAR, CENPI, FNDC3A, AREL1, MPP3, PPIL2, UNC45B, KIF2A, HFM1, ANTXR1, USH1C, PRPF3, CDC42BPB, ADAMTSL3, FBXO15, HMGCR, CEP44, FBXL17, ARFGEF3, ACTR5, ACSF3, EIPR1, ADAM9, CEMIP2, MAP3K2, TM9SF2, AKAP13, HEPHL1, SUCLG2, METTL25, SETD9, SPAG17, NVL, NRDE2, MYOF, NCAPD3, KANK1, ESRP2, ANO9, ROS1, MCF2L2, POLR1E, WDFY3, SH3GLB1, POLA1, NT5E, EIF2AK3, TNFRSF9, INTS6L, TELO2, NFKB1, DRC11, POMT1, GLIS1, NOS2, DENND1B, NCBP1, CEBPZ, TTLL1, ASPH, HNRNPR, PTPN22, SFRP4, RHD, DDX10, TRIM24, ANKRD12, TRIM55, DPY19L1, PJA2, MYPN, KIF16B, TTC7B, FKBP15, KLF6, FREM1, NEDD4, SRPRB, SERPINB1, DOCK11, RBM19, EXD3, PRKDC, WDR48, CARD10, CHD9, IDUA, PLEKHA7, PGM2L1, FRMPD2, COL14A1, URB1, MCF2L, ADCY2, DCLRE1A, NCAPG2, TAPT1, PARVG, UNC45A, DZANK1, DHTKD1, TAF5, BANK1, C9, ESS2, KIF2C, PTPRT, ADAMTS17, FASTKD2, FYB1, WDR11, ATP6AP1, NEK4, LARP1B, CDK5RAP2, RSPO3, MAP3K14, ANAPC4, DYNC2H1, PIK3C2G, PBRM1, FAT3, TBCD, TOP2B, DAPK1, MCM3, MTO1, BDP1, SLIT3, USP25, NDC1, PHKB, LRP1B, NUP43, HSPA14, NUP214, GCFC2, AGBL1, SPPL2A, LNPEP, ERP44, DOCK10, CDC16, ERO1A, DOCK8, PHF20, PTGFRN, EXOSC10, LBR, RCL1, GGA2, CPS1, ABCC3, SEMA3F, CYB5R4, C4A, FBN1, TNIP3, APAF1, FLOT2, MSH3, PICK1, SLC6A20, HERC2, HELLS, TMEM67, SLC26A3, SYNE2, CEP290, RCSD1, CPXM2, SLBP, SYNE1, RBM20, MCM4, NCF2, ATP10A, SPAG1, RRBP1, POMT2, PLRG1, PLEKHH2, DNAH17, ADGRG6, DDX31, SCML2, ASAP2, IGF2R, NDRG3, FAT1, NSUN2, VWF, FCGBP, UHRF2, SLC13A5, ERCC4, TTLL12, KIAA1328, SEC63, SETX, CALD1, DNAAF11, MMP27, DPYS, DCAF1, TRPA1, TEK, TEAD4, SLC44A3, CLCN1, WFDC1, DNAI3, INO80, MIB1, TJP3, TAF1, BRWD3, SCN10A, RUBCNL, COL4A5, ANTXRL, ZNFX1, KIT, TRPM8, MRPL37, AIFM2, FGD5, PLD4, CNTRL, NOC4L, TUBGCP5, UPB1, MTREX, CCNF, HYOU1, TBCE, LTF, ALKBH8, DISC1, DIP2A, RANBP2, PARP12, SCAF11, MCM6, MRPL39, GARNL3, ATP11B, SESTD1, NRAP, RAD9B, RARS2, CLASP1, DOP1A, KIF9, NR2C1, NRDC, IKBKE, LAMA1, PTCD3, BUB1, SQLE, LRBA, SLU7, CFAP70, CYFIP1, PIGG, LAMA2, FIG4, CTDP1, ALDH7A1, PGM2, STAB2, GABRB1, RALGAPB, DNA2, MYO7A, GPSM2, GSDME, FAT4, FLNB, DHX38, MMP13, PPFIA1, KDR, TRANK1, AKAP9, GALNT7, DLD, ADAMTS2, CSPP1, ERLEC1, WDR81, SMARCA5, ITIH2, PARD3, CUL2, PIF1, DHX40, TXNDC16, MYO7B, SLC17A8, CDC20, ARFIP1, GAS7, B4GALNT3, FAM20C, BCO2, SLC18B1, CRPPA, COG2, MASTL, CARD11, CDAN1, RRN3, RERE, ATP6V0A4, ASZ1, PRKD3, VWDE, SLC26A5, SLC6A4, SMARCAD1, ACOX3, LAMA3, ABCC10, ENPP3, PTPN21, BAZ1A, TMPRSS15, EZH1, COBLL1, CRELD2, YTHDC2, AARS2, ADGRA3, ABCA1, COL4A2, ATAD3A, SEC31B, HSD17B4, FER, APOB, SPAG5, MITD1, SEL1L3, CD109, BLNK, CPED1, PREX2, BTAF1, ADCY7, SERAC1, SZT2, FER1L6, EML6, IPO5, AOX1, CYP3A7, CCN1, MPO, SLC9A3, AASDH, RGS22, UVSSA, THOC2, CRACDL, TSLIG3B, MAP3K15, TMC5, CNTNAP4, SLC44A5, UNC13B, WDR17, BAZ1B, BCAP29, PROM1, SLC30A7, SLC30A5, NFX1, ERBIN, LAMB1, DKC1, KDM2B, MMEL1, LRPPRC, TTLL5, EML5, ATP13A3, FOXP2, VCAM1, ALDH1A1, SORD, KLHL30, HACL1, ALG12, ANXA13, PAPLN, SLC15A2, PLCG1, RERGL, OBSCN, KATNAL2, MSH4, BIRC6, CSF2RB, EML4, CORIN, CACNA2D4, LPIN2, MEGF10, USP45, GFPT1, MAD2L1, HPS5, MIPEP, PGAP1, ANO6, KRIT1, DNAH10, CARF, DLGAP5, IQGAP1, ENOX1, FNDC1, M6PR, NOC2L, PRG4, DPEP2, DSC1, NBEA, CNKSR3, CNDP2, RASA1, C1S, COL4A3, PLCB2, MCM2, CYTH4, NCAPD2, LAMP2, RNF17, STARD3NL, WLS, DSCC1, TGFBR2, COL27A1, VAV2, NUP133, ALPI, ARHGAP21, PIBF1, SMYD2, GSDMA, SLC25A30, ANO2, POT1, CNOT10, RAB3GAP2, SCN2A, CD2AP, PRTG, FANCI, FOLH1, MCM10, PTPN13, ITGB4, ARHGAP15, ALOX5, SLC5A9, OGA, LONP1, ANKFN1, LYN, PLK4, SMC1B, CRAMP1, MICU2, PAX3, DHX8, RIGI, ACTN2, KIF11, FIP1L1, BCO1, TMEM38B, MYO9B, ITGA4, CMTR1, DDX11, MYH7, ADAM12, LIG3, NUP107, HECTD1, FAM120B, GPBP1, MIER3, DUOX2, DSP, ZC3H14, IL2RG, MYH9, SLF2, AGL, SH3PXD2A, ADA2, DHCR24, NUP160, CEP152, GLB1L2, RBM12, EHF, PHRF1, INTS1, LAMP3, CKAP5, CNOT1, ADAM17, PHF20L1, KNDC1, ELAVL2, CP, SLC9A4, RPL18A, ATP10D, ITGB1, TEX14, BRDT, ATP7A, LRRK2, NUP188, HMCN1, ENO4, ABCC6, LLGL2, CENPF, MAP3K3, VPS13A, NAAA, FMR1, FAM114A2, FKBP9, PLCXD1, SBF2, KAT6A, HLCS, CYP4B1, DHRS7, MANBA, OTOA, CWH43, IARS1, EFCAB7, COBL, ADAP1, TDRD1, FANCD2, PHF3, RAD51, ARHGEF28, PIGN, SQOR, GUF1, RFC1, EPRS1, SNX13, NPC1, MOSPD2, CEP78, STAG2, IL16, STXBP4, SLC6A18, ADGRA1, SPG7, CDC14A, TPX2, TAF1C, MCTP1, SEMA3C, C7, USP4, CECR2, STXBP5, PRKD1, SMTNL2, TTLL4, TRPM6, DNAH12, KDM4C, ETFDH, NEK11, SUGP2, TRMT11, GREB1, TRIM37, DDX1, AHCTF1, ATP9B, COL6A1, MYOCD, CNTN6, LEMD3, TARS1, OC90, CFAP46, CARMIL2, POU6F2, PARP14, SPIDR, ITGA1, MSH2, ADCY1, ATP11A, SSX2IP, RANGAP1, VPS50, MGAM, RBPJL, TRPM7, KIAA0586, MELK, COL11A1, ATP2C2, HK3, RXFP1, ZP2, EVC2, PAIP1, GADL1, IGF2BP2, TRMT1L, TRAIP, ADAMTSL2, CCDC171, SYNRG, PLXNC1, ATRX, TRIP12, COPB1, GALNT12, MAP3K4, MUC5B, NSMAF, FAM234A, SLIT1, ALDOB, IGDCC4, SPINK5, MIA3, UGGT1, GORASP2, PIDD1, PTPRC, GTF2F2, LRCH2, NUP85, TOP2A, PHTF1, PPP4R1, IRAK4, EXOC5, SKP2, PDHX, GCN1, LTBP1, EED, ARFGAP3, CROT, ARHGEF12, SLC12A3, PATJ, GIPC2, TUBGCP2, AKTIP, ADGRD2, PI4K2B, ELMO3, UTRN, PIK3AP1, ACACB, KPNA2, SEMA3A, CFAP58, TRAPPC11, MRC1, TMPRSS9, POLR3A, PNPLA8, LSS, CD151, ZC3HAV1, PTPN12, COQ5, SLC6A2, NIBAN1, NAALADL2, IARS2, LAMA5, ADAMTS19, KATNA1, MON2, INTS4, CEP95, WWP2, COG7, XRN1, ANXA1, PGS1, ENPEP, COL7A1, PKP4, KIAA0825, ADAMTS20, SPTLC3, DNAJC13, TTYH3, ANXA5, NAPG, PLS1, SPNS3, CCDC88C, EGFLAM, ABCB11, MYO1F, IQGAP3, NBAS, ABCC4, MLH1, NAV3, WDFY1, SVIL, TP53BP1, ANKRD44, NOM1, MYO3B, SMG1, CUBN, WRNIP1, MRE11, ANKS1B, NMI, TTC21B, RRP12, SETD2, WRN, GULP1, COL20A1, PARPBP, TRAF7, PLB1, DENND4C, WDR12, RAD54B, FGD2, GRIP1, PASK, TRAF3, ACAN, MCF2, NUP54, IPO9, CHID1, UNC13D, DRC9, CSMD3, U2SURP, PAK2, ECT2, TMEM87A, CIITA, PLK1, MYBPC3, UFL1, MACF1, MYO15A, GPATCH1, CADM1, KIF13B, MYOM3, MUSK, THBS4, FAH, DNAAF5, CENPC, IGFN1, ABCA13, PGR, CEP135, MST1R, KDM2A, HGFAC, FAAH2, MARF1, GABPB1, SYTL3, RXYLT1, SLC67A1, PTDSS1, DSG2, CDON, LRRK1, WDR70, ANTXR2, MYH15, NCAPG, ITK, MEI1, HBS1L, HSD11B1L, TMEM231, ANKS6, MCUB, TAX1BP1, EXO1, PIEZO2, LHX8, SATB1, LRP5, L3MBTL2, MMP2, CYP2W1, TMC2, EPS15L1, MYOM1, POLR2B, HERC1, PPP2R3C, DLEC1, HHAT, SLC39A8, DHX29, MDN1, SRBD1, CFAP221, IFT140, FRMPD1, NUBP1, AP4E1, TMC3, COL15A1, SHROOM2, KLHL5, ZAN, ATP12A, COPB2, ORC3, MAPK14, VPS13B, ZFC3H1, UBR1, ZMIZ2, MMS22L, RTEL1, EYA4, PDS5A, WNK1, MTR, NCF1, ASPM, DMXL2, BBS9, ITGB2, MTBP, TDRD9, WWC2, SNX14, NSD2, COL9A3, PKHD1, NEK8, NUDT7, NPR2, SLC13A1, PRPF40A, FLT3, HOOK1, ATAD2, SMC6, ITGA2, POLD3, AGK, TSC1, MFSD11, ICA1, ARHGAP40, MYCBP2, TLN1, PNPLA7, WDR75, C5, HSPA4, REV3L, ZC3H3, SELENOO, TRIM33, MAP4K3, CEP104, ERN1, ARFGEF2, RECK, LIN9, PKD1L2, PTPRB, RNF123, SLC15A5, SVEP1, THOC1, HTT, POLR1A, USP28, MYD88, DUS4L, DNAH5, REV1, ESF1, GMCL1, SMC2, TCOF1, SLC7A1, VEPH1, INTS2, ITSN1, ARHGEF33, MTTP, CPAP, ZNF236, SLC12A7, MTMR12, MYH11, ENTPD1, DOCK9, GATB, UBE4A, SASH1, GMPS, PRIMPOL, SCUBE2, FILIP1, SAXO6, MMS19, TTC14, LARS1, DDX27, EIF2AK2, DHX9, CTNS, HMGXB3, FMNL2, EFHC2, PNPT1, EXOC3L4, OPTN, ZFYVE19, CNTN4, TGFBI, PCSK5, GPR155, PM20D2, MORC2, PXDN, SLC12A4, EGF, CNDP1, CBS, GK, CFAP44, CREBRF, KTN1, CABIN1, RBBP8, NDE1, LTV1, IFT80, ST14, MYO10, ZFYVE26, AARS1, SEC23IP, QTGAL, WEE2, SLC9D1, RNF149, DRAXIN, CAPN9, AGPS, HGF, RBM6, SLC6A13, TGFBR3, KDM5A, UBAP2, CUL9, WDR44, ITGB8, THBS2, ARHGAP42, POLR3B, USP24, ATP10B, VPS39, PHIP, SLC6A14, ZNF76, GABRA5, PLA2G7, CELSR1, DICER1, HYCC1, ULK4, PDZD2, DPYD, DNMT3B, CCNG1, ADAMTS13, RAB3GAP1, AQR, SMC4, RICTOR, SLC4A11, MYRFL, NUP205, PREX1, ZNF335, BRAT1, CSMD1, SLC22A3, XYLB, ERMP1, INPPL1, HMBS, CSF1R, LAMB4, MT-ATP8, XDH, RALGAPA2, KIF24, TENM1, UTP18, FANCL, AFG2A, TGM6, USP18, MET, FARP2, TOP1MT, ASPN, CMPK2, SLC12A1, HPSE, ROR2, RBL2, SCRN3, SLC5A12, ABCA9, A2ML1, PLA2G15, NPRL3, SLC4A1AP, SCPEP1, CELSR2, HNRNPA3, CHD1L, ABCC2, DNAI1, HDDC2, CRB2, CBLB, NLE1, SLC38A4, ABCC9, OSMR, ZCCHC4, DHX36, GUCY2F, ARSK, SCUBE3, KATNB1, SMARCA2, GOPC, LYST, WDR90, LCP2, EVC, GSN, TACC3, AFG3L2, SLC34A2, FOXM1, ERCC5, CHD6, STRN3, RNPEP, ITGB6, SOS1, SLC11A1, SLC15A1, PCM1, UBR5, VIRMA, PTPRQ, EDEM2, JAG2, SGK3, PPP4R3B, THSD7B, CHFR, RPS6KA1, SLC7A2, LIMCH1, MAMDC4, WNT11, KIAA1217, IGDCC3, BPTF, NFKBIZ, CENPE, DNAJB6, NKTR, ATP8A1, NOMO1, PHLPP2, SCLT1, SYK, RIOK3, CFTR, TNNI3K, ZNF326, SNX6, SLC25A47, LCMT2, ALCAM, FASN, OTOG, SATB2, NDC80, VMP1, RIPK2, ARAP2, GALC, NPAS2, CEP162, CSTF2, ADAP2, DCHS2, SMC5, TICRR, GGT5, HELZ2, MAD1L1, PDCD11, MRPL48, TLN2, HOOK3, TREX1, ATM, FAM149A, ABCC1, NUP153, TTC3, DRP2, CTNNB1, MCOLN3, SLC9A2, LRP4, LSM14A, CYBB, SPATA20, GUCY1A2, ANK1, SH3TC1, SAAL1, INTU, MDGA1, SLC38A9, TRAK2, F5, PLCG2, CPNE3, HKDC1, MKS1, INTS8, GAS2L3, UMODL1, INPP5B, UBASH3A, FSD2, TSR1, KATNIP, ASCC3, MUC5AC, UBR2, FBP1, MYB, PARD3B, THSD7A, GPAM, RNF213, ARFGEF1, IDE, BCOR, ZBTB41, PUS7, P4HA2, MGA, NEDD1, WDR41, COL4A6, NME8, SUN1, ZFAND4, COL3A1, LRRC47, CLSPN, EFTUD2, PLA2G4A, HSDL2, FBN3, CC2D1B, INTS7, SKIC3, EXOSC2, RNF216, FGFR4, P3H3, EIF5B, PLOD2, COL12A1, ZSWIM8, TTF2, GRHL2, ACACA, XPNPEP3, TPR, SRRM1, C1R, ACSL1, SLC22A5, ITPRID2, DOCK4, XPC, RALGPS1, RNF19A, CHD4, PAXIP1, COL22A1, MYO18B, CFAP57, MLXIPL, VPS13D, PLA2G4E, HPS1, JAK2, UNC79, RBPJ, RTTN, DIS3, COL9A1, AHI1, HEATR5B, TFCP2L1, LMF1, COG5, HPSE2, PDPR, ARHGAP17, POC5, SPG11, MCM3AP, EYS, NRK, RIC1, IPO11, DENND4A, ARHGAP28, IBTK, CRTAP, KDM6A, CACNA1G, FRMD1, TECPR1, BRIP1, SLC4A9, FST, CMYA5, MTHFR, TRMT2B, SART3, SRGAP2, G2E3, NIPBL, TGM3, CSE1L, GLDC, MUC4, SPEF2, MBTPS1, GBE1, RAD50, MTIF2, GNL3, ANGEL2, C2CD3, PRKCH, OSBPL9, MAST4, ACLY, ATAD2B, PTPRJ, GUCY2C, ELMOD1, DHX37, VPS41, ELP2, MAOA, EVPL, BBS2, ITPR2, TLL1, ACAD11, PDGFC, CHAT, CUL4A, BUD23, CA2, RNGTT, GATM, DYDC1, CARMIL1, ROCK1, LARS2, SMTN, GRAMD2B, COL4A1, HEATR1, DCAF17, ASH2L, PAPPA, NCKAP1, FAM114A1, TPP2, SORCS1, RYK, POLQ, EIF3E, EBF3, MOCOS, TRRAP, ADAM28, ITSN2, EPB41L5, DMD, RTCA, CHRNB4, HELQ, NCAM2, NMD3, ANKRD27, MAN2A1, SFXN4, C6, ADGB, CAPN14, MYH3, AASS, CNTD1, TMPRSS6, MYBBP1A, NOC3L, CD44, IQCB1, RNF13, PLG, SENP7, CLCC1, UNC13C, NHLRC2, TCERG1L, COL19A1, LAMA4, TNS3, PLEKHG4, FAAH, TCP1, TRAPPC8, EPB41L4A, GNE, EBF2, POP1, CETP, STK32B, DROSHA, PSME4, FGD6, GABRA6, ANXA8, MAPDA, ECE1, CLASP2, FAM13B, LRIG3, RPE65, KIF20B, CWC27, FAM3B, RELCH, MUC2, ZC3H7A, ACO1, SNAPC4, POLR1B, MED23, KLHL13, CEP250, LIPG, OSBPL3, ATRNL1, GNL2, STAT4, MYO1H, ADAMTS12, MUC6, PIK3CA, ATP4A, DOCK1, TFRC, THADA, EPB41L3, HNRNPH3, CACNA1S, AGGF1, FOCAD, TRPV3, FAM91A1, ADGRD1, CUL4B, EPG5, SBNO2, PLAU, PIGO, CERT1, B4GALT6, ELP1, SLCO4C1, ATAD5, MAN2B2, TMPRSS7, PRKCA, SLC35F5, ABCA4, SMARCAL1, UTP20, SLC71A1, STK4, EPB42, SH3D19, SLC3A1, WASHC4, UBE2W
Column: 13059_2014_578_MOESM6_ESM.xlsx-1695-Element

Paper: PMC4373106 (part 1 of 2)
